Paper: PMC8439380
Gene lists read by software from the paper's tables and supplementary files (Rummagene). Names were converted to human gene symbols, whatever the organism studied; row order is not kept.

Column: fgene-12-711992.nxml--Gene
Genes (13): MT-ATP6, MT-ATP8, MT-CO1, MT-CO2, MT-CO3, MT-CYB, MT-ND1, MT-ND2, MT-ND3, MT-ND4, MT-ND4L, MT-ND5, MT-ND6
